Paper: PMC11413210
Gene lists read by software from the paper's tables and supplementary files (Rummagene). Names were converted to human gene symbols, whatever the organism studied; row order is not kept.

Column: 42003_2024_6864_MOESM4_ESM.xlsx-Fig1-Figure_1a
Genes (648): ABCG4, ACOT11, ACOT7, ACSL4, ACTB, ACTN1, ACTRT3, ACY1, ADAM8, ADAMTS1, ADAMTS4, ADAMTS8, ADAMTS9, ADAMTSL4, ADGRG3, ADORA1, AEN, AGAP2, AGO2, AGTRAP, AKR1B10, AKR1B15, ALDH1A3, ALOX5AP, ALPL, AMD1, ANGPTL4, ANPEP, ANXA1, ANXA3, APELA, APOBEC3A, AQP5, AREG, ARHGAP4, ARHGAP9, ARHGEF16, ARPC1B, ASAH2B, ASRGL1, ATP13A3, ATP1A1, ATP2A3, ATP6V0A4, BATF, BATF3, BCAR1, BCL2A1, BCL3, BHLHE40, BIN2, BIRC3, BLM, BNC1, BOLA3, BZW1, C11orf91, C1orf74, CALB2, CALCRL, CAMK2N1, CAPNS1, CARHSP1, CCDC71L, CCL17, CCL19, CCL2, CCL20, CCL3, CCL8, CCR1, CCR2, CCR5, CCR7, CCRL2, CD24, CD247, CD274, CD28, CD300E, CD5, CD53, CD6, CD68, CD7, CD83, CDC25A, CDC25B, CDC45, CDC6, CDCA5, CDH3, CDK2AP2, CDK5R1, CDT1, CEACAM1, CEACAM6, CENPN, CEP55, CFB, CGAS, CH25H, CHAC1, CHAC2, CHI3L1, CHI3L2, CIB1, CIP2A, CISH, CLCA2, CLCF1, CLDN10, CLIC6, CMPK2, CNIH1, CNN2, COL4A1, COTL1, COX20, CPNE7, CRABP2, CRISPLD2, CSF2RB, CSF3, CSF3R, CSRP2, CST7, CSTB, CTLA4, CTPS1, CTSC, CTSL, CXCL1, CXCL17, CXCL2, CXCL3, CXCL5, CXCL8, CXCR1, CXCR4, CYP24A1, CYP27B1, CYP7B1, CYTH4, DCBLD1, DCD, DDIAS, DDX21, DEFB103A, DEFB103B, DEFB4A, DEFB4B, DHFR, DNASE1L3, DNER, DOK3, DSC2, DSG3, DUSP4, DUSP6, DYNLT3, DYSF, E2F3, EBI3, EGR1, EHF, EIF4EBP1, ELAPOR1, ELF3, ELF5, ENO1, EPGN, EPHA2, EPOP, EPSTI1, ERCC6L, ETHE1, EVA1A, EXO1, F12, FABP5, FAM110C, FAM111B, FAM20A, FCMR, FCN1, FCN3, FDCSP, FEN1, FGD3, FGF7, FGR, FHOD1, FLOT2, FMNL2, FOSL1, FOXA1, FPR1, FSCN1, FSTL3, FUOM, FXYD5, FZD5, G0S2, GABRP, GALE, GALNT6, GAPDH, GBP5, GFAP, GFPT2, GINS2, GINS4, GJA4, GJA5, GJB2, GJB6, GLYATL2, GNA15, GNLY, GPR15LG, GPR183, GPR4, GPRC5A, GPX1, GPX2, GPX3, GSDME, GSTO1, GTF3C6, GZMB, H2AX, HAPLN3, HAS3, HBEGF, HCK, HELLS, HELZ2, HEPHL1, HIF1A, HK3, HP, HPDL, HPRT1, HRH1, HS3ST1, HSH2D, HSPA8, HSPD1, HSPH1, HTR3A, HYOU1, ICAM1, ICOS, ID1, IDH2, IER5L, IFI16, IFI6, IFITM2, IFITM3, IFRD2, IGFL1, IGLL5, IL13RA1, IL13RA2, IL18RAP, IL1B, IL20, IL24, IL27RA, IL33R, IL4I1, IL4R, IL6, IL7R, INHBA, IRF7, ISG15, ISG20, ITGA3, ITGA5, ITGAX, ITGB6, JAK3, JCHAIN, JPT1, JUNB, KCNJ15, KIF2A, KLF7, KLHDC7B, KLK6, KLRB1, KPNA2, KRT14, KRT16, KRT17, KRT18, KRT19, KRT6A, KRT6B, KRT6C, KRT7, KRT8, KYNU, LAMC2, LBP, LCN10, LCN2, LCP2, LDHA, LDLR, LGALS9B, LGALS9C, LHFPL2, LILRB2, LIPG, LMNB1, LMNB2, LPCAT1, LRP8, LRR1, LRRC26, LRRC59, LTB, LTF, LYAR, LYN, MAD2L1, MAPK11, MB, MCEMP1, MCM10, MCM6, MCRIP2, MCUB, MDFI, MEDAG, MELK, MELTF, MEST, METTL1, MLKL, MME, MMP1, MMP10, MMP19, MMP3, MMP7, MMP9, MNDA, MNS1, MPZL2, MSN, MT1A, MT1M, MT2A, MTFP1, MUC1, MUCL1, MYBL2, MYC, MYD88, MYO1G, MZB1, NABP1, NAMPT, NANS, NCAPG2, NCEH1, NCOA7, NDUFC2-KCTD14, NEK6, NETO2, NGF, NMB, NMI, NNMT, NOCT, NOLC1, NPM3, NR4A3, NRG1, NRGN, NRP2, NT5E, OAF, OAS2, OAS3, OASL, OBP2B, ODC1, OLR1, OSM, OSMR, PADI2, PANX1, PAQR5, PARP9, PDE4B, PDPN, PDSS1, PFKFB4, PGAM1, PGAP6, PGF, PHLDA1, PHLDA2, PI15, PI3, PIK3R3, PIK3R5, PIM2, PINX1, PIP, PITPNC1, PITPNM1, PKM, PKMYT1, PKP2, PLAU, PLAUR, PLEK, PLEK2, PLEKHS1, PLK2, PLSCR1, PNP, POLB, POLE2, POLR3G, POP1, PPBP, PPIL1, PPP1R1A, PRELID1, PROB1, PROK2, PROM1, PRR4, PRRT4, PRSS22, PRSS23, PRSS27, PTGIR, PTGS2, PTHLH, PTPN7, PTPRC, PTPRE, PTX3, PYGL, RAB17, RAB20, RAB31, RAC2, RAD51AP1, RAD54L, RASAL3, RASGRP3, RELB, RELT, RFX8, RGS1, RGS16, RHCG, RHPN2, RPA3, RPL26L1, RRM2, RUBCNL, RUNX1, RUVBL1, S100A10, S100A11, S100A12, S100A2, S100A3, S100A7, S100A7A, S100A8, S100A9, S100P, S1PR4, SAA1, SAA2, SAA4, SACK1A, SAMSN1, SAPCD2, SASH3, SBNO2, SCG5, SCGB2A2, SCO2, SDF2L1, SELE, SELL, SEMA6B, SERPINA1, SERPINA3, SERPINB1, SERPINB3, SERPINB4, SERPINB9, SERPINE1, SERPINH1, SGK1, SH2D2A, SH2D5, SH3BGRL3, SH3TC1, SHC1, SLAMF1, SLC11A1, SLC12A2, SLC16A1, SLC16A3, SLC19A1, SLC1A5, SLC20A1, SLC22A4, SLC25A19, SLC26A2, SLC2A3, SLC2A9, SLC34A2, SLC35D4, SLC39A14, SLC39A8, SLC43A3, SLC4A7, SLC5A6, SLC6A14, SLFN5, SLPI, SMAD6, SMIM3, SNAI1, SNORC, SNRNP25, SNX10, SOCS1, SOCS3, SOD2, SOX17, SOX9, SPDEF, SPHK1, SPINK6, SPOCD1, SPP1, SPRR1A, SPRR1B, SPRR2A, SPRR2B, SPRR2E, SPRR2G, SPRY4, SQOR, SRGN, SRM, SRPX2, ST3GAL1, STAC2, STEAP1, STEAP4, STK39, STRA6, STX1A, SYNJ2, SYT12, SYT7, TACC3, TCIM, TCN1, TEDC2, TFPI2, TGFB1, TGFB3, TGM2, THBS1, THEMIS2, THY1, TICRR, TIMELESS, TIMP1, TK1, TLNRD1, TLR2, TM4SF1, TMC6, TMC8, TMEM132A, TMEM88, TMPRSS11D, TMPRSS2, TMPRSS4, TMSB10, TNC, TNFRSF12A, TNFRSF21, TNFRSF4, TNFRSF6B, TNFSF12-TNFSF13, TOMM34, TOR4A, TP53I3, TRAF4, TREM1, TRIB1, TRIM17, TSPAN1, TTC39A, TUBA1B, TUBA1C, TUBB, TUBB3, TUBB6, TUBG1, TWF1, TXNDC17, TXNDC5, TYMP, TYMS, UAP1, UBA6, UBE2S, UBE2T, UGDH, UHRF1, UPP1, USP18, USP43, VAV1, VMP1, VSNL1, VWA1, WARS1, WFDC2, XBP1, ZBED2, ZC3H12A, ZFP36, ZNF593, ZNF878, ZWINT

Column: 42003_2024_6864_MOESM4_ESM.xlsx-Fig1-Unnamed_7
Genes (28): ADAM8, AGTRAP, ATP1A1, BCL2A1, CCR1, CLCA2, ELF3, HAS3, ICAM1, IL1B, IL27RA, LAMC2, ODC1, OSMR, PKM, PKP2, PLAU, RAB20, RGS1, SAA1, SAMSN1, SLC2A9, SLPI, SMAD6, SPINK6, SPOCD1, SYT7, UHRF1

Column: 42003_2024_6864_MOESM4_ESM.xlsx-Fig1-Unnamed_8
Genes (709): ABCG4, ACOT11, ACP5, ACRV1, ACSL4, ACTB, ACTN1, ADAM12, ADAM8, ADAM9, ADAMTS4, ADAMTS9, ADAP2, AEN, AGO2, AGTRAP, AIM2, AKR1B10, AKR1B15, ALDH1A3, ALOX5AP, ALPL, AMD1, ANGPTL4, ANKEF1, ANKRD31, ANLN, ANXA1, ANXA3, APBB1IP, APLN, APOL6, AREG, ARHGAP11A, ARHGAP9, ARL14, ARPC1B, ARTN, ASAH2B, ASF1B, ASPM, ASRGL1, ATP13A3, ATP1A1, AURKA, B3GNT5, B4GALT1, BCAT1, BCL2A1, BCL3, BIN2, BIRC5, BLM, BMAL2, BNC1, BOLA3, BUB1, BZW1, C11orf91, C12orf75, C1QTNF5, C5AR1, CALB2, CALU, CAPNS1, CARHSP1, CARNMT1, CAVIN3, CCDC102B, CCDC71L, CCL18, CCL2, CCL3, CCL3L3, CCL4, CCL4L2, CCL7, CCL8, CCNA2, CCNB1, CCNB2, CCR1, CCR5, CCR7, CCRL2, CD14, CD24, CD274, CD300E, CD300LB, CD36, CD53, CD68, CD83, CD86, CDA, CDC20, CDC25A, CDC25B, CDC25C, CDC6, CDCA2, CDCA3, CDCA5, CDCA8, CDH3, CDK1, CDK5R1, CDKN3, CDYL2, CEACAM6, CENPE, CENPF, CENPI, CENPN, CEP55, CFB, CGAS, CH25H, CHAC2, CHI3L2, CHST11, CHST3, CIB1, CIB2, CIMAP1B, CIP2A, CKAP2, CKAP2L, CKS2, CLCA2, CLCF1, CLDN7, CLEC7A, CLIC4, CMPK2, CNIH1, CNN2, CNN3, COL4A1, COL4A2, COTL1, CRABP2, CRISP3, CSF3, CSF3R, CSRP2, CSTB, CTLA4, CTPS1, CTSB, CTSC, CTSL, CXCL1, CXCL17, CXCL2, CXCL3, CXCL5, CXCL6, CXCL8, CXCR1, CXCR2, CXCR4, CYBA, CYBB, CYP27B1, CYP4F11, CYP7B1, CYTH4, CYTIP, DCBLD1, DCD, DDI2, DDIAS, DDIT4L, DDX60L, DEFB103A, DEFB103B, DEFB4A, DEFB4B, DEPDC1, DEPDC1B, DHRS9, DIAPH3, DKK1, DLGAP5, DNAJC15, DNASE1L3, DOK3, DSC2, DSG3, DTL, DTX3L, DUSP6, DYNLT3, DYRK3, DYSF, E2F3, ECT2, EHF, EIF2AK2, EIF4EBP1, ELF3, ELF5, ELK3, ENAH, ENG, ENO1, ENTPD7, EPGN, EPOP, EPSTI1, ERCC6L, ERN1, ERO1A, ERP27, ESCO2, ETHE1, EXO1, FABP5, FAM110C, FAM111B, FCER1G, FCGR1A, FCGR2A, FCGR3A, FCMR, FCN3, FDCSP, FEN1, FERMT3, FGD3, FGR, FHL2, FLOT2, FMNL2, FMO2, FOSL1, FOXM1, FOXS1, FPR1, FPR3, FSCN1, FUT2, FXYD5, FYB1, FZD5, G0S2, G3BP1, GABRP, GALE, GALNT6, GAPDH, GINS2, GJA4, GJA5, GJB2, GJB6, GNA15, GNLY, GPR15LG, GPR160, GPR183, GPR4, GPR68, GPRC5A, GPRIN1, GPX1, GPX2, GPX3, GSDME, GSTO1, GTF2H2C_2, GTSE1, GZMB, H2AX, H2BC11, HACD2, HAMP, HAS2, HAS3, HBEGF, HCK, HCLS1, HELLS, HELZ2, HEPHL1, HERC6, HIF1A, HIGD1A, HIPK2, HK3, HMMR, HOMER1, HRH1, HS3ST1, HS3ST3A1, HSPA8, HSPH1, HTR3A, HTR7, HYOU1, ICAM1, ID1, IDH2, IER5L, IFI16, IFI27, IFI44, IFI44L, IFI6, IFIH1, IFITM1, IFITM3, IFNK, IGFL1, IGSF6, IL13RA1, IL13RA2, IL1A, IL1B, IL20, IL24, IL27RA, IL4I1, IL4R, IL6, IL7R, INHBA, IPO11, IRF7, ISG15, ISG20, ITGA1, ITGA4, ITGA5, ITGA6, ITGAV, ITGAX, ITGB1, ITGB3, ITGB6, IVL, JAK3, JPT1, JUN, KCNJ15, KCNK12, KCNK15, KIF11, KIF14, KIF15, KIF18A, KIF20A, KIF23, KIF2A, KIF2C, KIF4A, KLF7, KLHDC7B, KLK13, KLK6, KLRB1, KNL1, KPNA2, KRT14, KRT16, KRT17, KRT19, KRT6A, KRT6B, KRT6C, KYNU, LAMB3, LAMC2, LAPTM5, LCE3D, LCE3E, LCN2, LCP2, LDHA, LGALS9, LGALS9C, LGMN, LHFPL2, LILRA3, LILRB2, LILRB3, LILRB4, LIMA1, LIPG, LMNB1, LMNB2, LNPEP, LOXL2, LPCAT1, LRATD1, LRP8, LRRC59, LTB, LTF, LYL1, LYN, LYPD1, LYPD2, LYZ, MAD2L1, MAPK6, MATK, MCM10, MCM6, MCRIP2, MCUB, MDFI, MELK, MFHAS1, MKI67, MME, MMP1, MMP10, MMP13, MMP3, MMP7, MMP9, MNDA, MOB1A, MPHOSPH9, MPZL2, MSN, MT1M, MT2A, MTFP1, MUCL1, MX1, MYBL2, MYO1B, MYO1G, NABP1, NAGS, NAMPT, NCAPG, NCAPH, NCEH1, NCF2, NCOA7, NDC80, NEIL3, NEK6, NES, NETO2, NGF, NID2, NMB, NMI, NOCT, NR4A3, NRGN, NRIP1, NRP2, OAF, OAS1, OAS2, OAS3, OASL, ODAM, ODC1, OLR1, OSMR, P2RY6, P2RY8, PALLD, PANX1, PARP9, PBK, PDP1, PDPN, PDZK1IP1, PFKFB3, PFKFB4, PGAM1, PGAP6, PGF, PGK1, PGM2, PHLDA1, PI15, PI3, PIK3AP1, PIK3R3, PIK3R5, PIMREG, PITPNC1, PITPNM1, PKM, PKMYT1, PKP2, PLAU, PLAUR, PLEK, PLEKHO2, PLEKHS1, PLK1, PLK2, PLSCR1, PMEPA1, PNP, POC1A, POLR3G, PPIL1, PPP4R1, PRAG1, PRICKLE2, PROB1, PRSS22, PRSS23, PRSS27, PRSS53, PTGFRN, PTHLH, PTPRC, PTTG1, PYGL, QSOX1, RAB20, RAB31, RAC2, RACGAP1, RAD51, RAET1L, RALB, RAP2B, RASGRP3, RB1, RELB, RGS1, RGS16, RHCG, RRM2, RSAD2, RUBCNL, RUNX1, S100A11, S100A12, S100A2, S100A7, S100A7A, S100A8, S100A9, S100P, S1PR4, SAA1, SACK1A, SAMD9, SAMSN1, SAPCD2, SASH3, SAT1, SCG5, SCO2, SDS, SEC14L2, SELE, SELL, SEMA6B, SERPINA1, SERPINB1, SERPINB3, SERPINB4, SERPINB6, SERPINB9, SERPINE1, SGK1, SGMS2, SGO2, SH2B3, SH2D2A, SH2D5, SH3BGRL3, SH3TC1, SIGLEC7, SKA3, SLAMF7, SLAMF9, SLC11A1, SLC15A3, SLC16A1, SLC16A3, SLC16A9, SLC1A5, SLC22A4, SLC25A24, SLC2A3, SLC2A9, SLC34A2, SLC39A8, SLC43A2, SLC4A7, SLC6A14, SLFN5, SLPI, SMAD6, SMC4, SMIM22, SMIM3, SNAI1, SNX10, SOCS1, SOCS3, SOD2, SOX9, SPC24, SPHK1, SPIN4, SPINK6, SPOCD1, SPP1, SPRR1A, SPRR1B, SPRR2A, SPRR2B, SPRR2D, SPRR2E, SPRR2G, SPRY4, SRGN, ST3GAL1, STAT1, STAT3, STEAP1, STEAP1B, STEAP3, STEAP4, STK17A, STK39, STX1A, SULF1, SYNJ2, SYNPO, SYT12, SYT7, TACC3, TBC1D1, TBXAS1, TC2N, TCN1, TDO2, TENM2, TFPI2, TGFB1, TGM2, THBS1, THEMIS2, THY1, TICRR, TIMP1, TK1, TLNRD1, TLR1, TLR2, TM4SF19, TMEM132A, TMEM165, TMPRSS11D, TMPRSS4, TMSB10, TNC, TNFAIP6, TNFRSF12A, TNFRSF1B, TNFRSF21, TNFSF10, TP53I3, TPM4, TPX2, TREM2, TREML1, TRIB1, TRIM14, TRIM17, TTK, TUBA1C, TUBB2A, TUBB3, TUBB6, TWF1, TXNDC17, TXNDC5, TYMP, TYMS, TYROBP, UAP1, UBA6, UBE2C, UBE2S, UBE2T, UGDH, UGT1A7, UHRF1, ULBP2, UPP1, USP18, VAV1, VLDLR, VMP1, VNN2, VSNL1, VWA1, WAS, ZC3H12A

Column: 42003_2024_6864_MOESM4_ESM.xlsx-Fig1-Unnamed_15
Genes (30): AKR1B10, ALDH1A3, ANXA1, ANXA3, CARHSP1, CEACAM6, CSRP2, CSTB, CXCL17, DNASE1L3, DYNLT3, GPRC5A, HS3ST1, IGFL1, KRT19, MCRIP2, NABP1, NETO2, PHLDA1, PRSS27, RHCG, SLC16A3, SPHK1, SPRR2A, SPRR2E, STK39, TMPRSS11D, TNFRSF21, TP53I3, UPP1

Column: 42003_2024_6864_MOESM4_ESM.xlsx-Fig1-Unnamed_16
Genes (97): ABCA12, ADAMTS9, AKR1B15, AMD1, ANGPTL4, AQP9, ARPC1B, BCAR1, CALB2, CAPNS1, CCL19, CD300E, CDH3, CEMIP, CENPE, CGAS, COL4A1, CRABP2, CSF3R, CTSC, CTSL, CXCL1, CXCL6, DDIAS, DEFB4A, DSC2, DSG3, EIF4EBP1, EPGN, FCMR, FPR1, GALE, GALNT6, GFUS, GJA5, GK, GLDC, GPR15LG, GPR37, GPR4, GPR68, GPX3, GSDME, HMMR, HSD17B2, HYOU1, IDH3A, IFITM3, KLK10, KLK13, KLK9, LDHA, LGALS9C, LOX, LPCAT1, LRG1, MEDAG, MMP1, MMP3, MPZL2, MTFP1, MTHFD1L, NAV1, NCAPG, PDPN, PGAP6, PGF, PI15, PITPNC1, POLR3G, POP1, PTPRZ1, PXDN, RAB31, RUNDC3A, S100A11, S100A7, SELL, SERPINB1, SGO2, SHISA5, SLC11A1, SLC16A1, SNAI1, SOCS3, SOD2, SPRR1A, SYNJ2, TGFB1, TIMP1, TUBB3, TXNDC5, UAP1, UBASH3B, VSNL1, WFDC1, ZC3H12A
